Paper: PMC12772057
Gene lists read by software from the paper's tables and supplementary files (Rummagene). Names were converted to human gene symbols, whatever the organism studied; row order is not kept.

Column: 12967_2025_Article_7498.nxml-Table_2-name
Genes (6): ACSF2 HMGB1 PBX1 PKM XRCC1 YY1
